Paper: PMC6255822
Gene lists read by software from the paper's tables and supplementary files (Rummagene). Names were converted to human gene symbols, whatever the organism studied; row order is not kept.

Column: Table_2.XLSX-tabS1-Unnamed_1
Caption: elicit cancer-associated autoantibody responses (25–27). Complete list of antigens is provided in Supplementary Table **S2**  Click here for additional data file
Genes (32): ANKRD30A ANKRD30BL BIRC5 BRCA1 BRCA2 COPS4 CSAG3 CTAG1B DDX53 DNAAF1 GAGE4 IGF2BP1 IGF2BP2 IGF2BP3 L3MBTL2 MAGEA1 MAGEA3 MIA2 MTDH MUC1 MYC NOL8 PRKACA REG3A RELT RNF14 SERAC1 SOX2 SPAG6 SPAG8 SSX2 TYR

Column: Table_1.XLSX-Feuil2-Supplementary_Table_S1_Antibodies_used_in_flow_cytometry
Caption: were incubated with manufacturer's suggested dilutions of fluorescently labeled primary monoclonal antibodies (Supplementary Table **S1**)  Click here for additional data file
Genes (7): CD19 CD24 CD27 CD38 CD4 CD8A PTPRC
